Paper: PMC11985350
Source: Rummagene, which extracts columns of genes from supplementary tables. Genes are given as human symbols even where the study used another organism, and not in the table's order.

Column: 41588_2025_2125_MOESM1_ESM.xlsx-Supp_Table_2-Unnamed_6
Genes (8): BMP2 HAMP HFE HJV RAB6B SERPINA1 SLC40A1 TFR2
